Paper: PMC4824563
Source: Rummagene, which extracts columns of genes from supplementary tables. Genes are given as human symbols even where the study used another organism, and not in the table's order.

Column: mto20168.nxml--Symbol
Caption: GSE48121. The top five genes up- or downregulated at each time point are listed (**Table 1**)  Genes up and downregulated in GLV-1h153-infect PANC-1 cellsSLC5A5HIST2H4AAK026847HIST1H4EHIST1H4BBHLHB2CX3CL1G0S2SOCS1HSPA6IL8ICAM1SFRP1CCL20RSU1
Genes (14): BHLHE40, CCL20, CX3CL1, CXCL8, G0S2, H4C14, H4C2, H4C5, HSPA6, ICAM1, RSU1, SFRP1, SLC5A5, SOCS1
